Paper: PMC11384551 (part 1 of 7)
Gene lists read by software from the paper's tables and supplementary files (Rummagene). Names were converted to human gene symbols, whatever the organism studied; row order is not kept.

Column: NIHMS2017679-supplement-3.xlsx-Table_S6_Naive_module_genes_fig-Table_S11_Module_gene_lists_of_naïve_T_cells
Genes (270): BTG1, S100A11, CD8A, SLC2A3, DYNC2H1, ATP2B4, VSIR, DDX60, IFITM3, PTGIR, RELCH, CD3E, KLF6, ERCC5, SEPTIN9, NELL2, HNRNPA1, CXCR4, DNAJB1, SELENOM, ISG15, CD48, EVL, S100A4, UPK3BL1, IL32, TXNIP, IFI44L, HSPB1, ATXN7, CRIP1, HMGN2, SVIP, FCMR, TSHZ2, GBP2, POU2F2, DEFA6, FOS, WBP1, EEF1D, TUG1, TOB1, RSKR, NPIPB11, EEF2, GZMA, PTGDR, DOP1B, TBK1, SEPTIN1, TC2N, GABARAP, CERT1, PRR5L, IFITM1, MTRES1, IRF1, HAGHL, CD96, XAF1, S1PR3, ANTKMT, RUNX3, FOSB, BIN2, AOAH, FLT3LG, VIM, HLA-F, NPIPB5, CD4, CD52, ASB2, NFKBIA, COMMD6, PTPN22, TSPYL2, POLR2J3, LTB, PLA2G4B, RESF1, DUSP2, CCL5, APOA4, CD55, CCNG1, AQP3, LIME1, CTSL, TOMM7, JUNB, EEF1G, POLD4, CD69, GPR155, CD8B, S100B, MX2, ATP8B4, ARMH1, IL6R, LRRN3, IFI6, SLC2A14, TRAPPC14, TLE5, FCER1G, MIF, PARP14, ITGB2, LDLRAP1, EIF4A2, NME2, NUP42, CHI3L2, CHD3, TBC1D10C, CFLAR, STING1, KLF2, DEFA5, CD7, DENND2D, GBP1, TSC22D3, NCOR2, GALNT2, ANKHD1, GPR171, SOX4, PTGER4, GALNT4, SLC5A3, SHFL, RNASEK, CSGALNACT1, RO60, MT2A, TMSB10, SLC25A6, ITPRID2, HSPA1B, PECAM1, SPINK4, HCST, IFITM2, ZNF875, GIMAP2, MRTFB, TSPO, GSTK1, CCND3, ZFP36, CD79A, RORA, NOTCH2NLC, ZEB2, SEPTIN11, FABP6, FYB1, DUSP1, LY6E, SOCS3, ARID5B, MX1, HSPA1A, VAMP2, CCNJL, SUN2, REG3A, PLAAT4, LTO1, CYLD, NR4A1, CITED2, TNFAIP3, KLRD1, KLRK1, S100A6, CLIC3, PWWP3A, CTSW, XCL2, PASK, SMC4, ACTB, SEPTIN7, MEAK7, CLDND1, LPAR6, PPP1R15A, ALDOA, SELL, CIAO3, HSPA8, ZFP36L2, SMCHD1, TASOR2, ITGA1, UCP2, CCR9, HELZ2, HLA-DPA1, DDX3Y, FHIT, NR4A2, MYO1F, LY6G5B, ABCB1, TNFSF13B, EIF1AY, DDIT4, CD40LG, CD244, GBP4, EVI2B, IER3, ENTPD1, LAPTM5, CD38, ACTG1, TRAT1, HSPA6, BTG2, KLRB1, PHGR1, IFIT3, RGS2, GBP5, IKZF2, LEF1, ZBTB16, ARL4C, HEXD, CYSLTR1, PTPRCAP, DENND11, IER2, KLRC3, APOA1, CNN2, TASOR, RNF157, PRKCB, TRABD2A, GABARAPL1, ID2, PPDPF, CMPK1, STAT2, TRIM22, PLCG2, NPC2, H1-10, ZFP36L1, SEPTIN2, NIBAN1, SEPTIN6, MAL, NPIPB13, STAT1, RAB37, CFAP410, NKG7, NOSIP, ACAP1, EPHX2, NCF1, ANK3

Column: NIHMS2017679-supplement-4.xlsx-Table_S11_CD4_tmem_module_genes-Table_S12_Module_gene_lists_of_CD4_memory_T_cells
Genes (354): ZNF683, PFN1, SPOCK2, GPATCH2L, TXK, FLT1, TNFAIP3, VAMP2, SDR42E2, SYTL2, YPEL2, ITGA4, CCL25, SIT1, GADD45G, COL5A3, LGALS1, ZZEF1, CDC42EP3, BIN2, CD247, DUSP2, CRIP1, MYO1F, PIK3R1, PARP10, CLDND1, SLA, CHST12, USP34, CD48, MYBL1, TNFRSF18, DDX39B, KLRB1, FABP6, NCR3, FKBP11, CCL3L1, ADAM19, NCBP3, RNF167, BPTF, KLF6, MACF1, PIM1, LST1, CISH, CITED2, ASH1L, KRT18, CTSL, CST3, GOLGA4, AUTS2, PBX4, CMPK1, ATM, LAG3, RNF19A, ITM2C, FABP1, IL26, REL, ODF2L, PRKD3, ENTPD1, SAMD3, RCSD1, EVL, ARL4C, CD8A, XCL1, SETD2, RORC, BDP1, SIRPG, KIT, DUSP1, ANKRD28, MAF, IFNG, GLIPR2, SPINK2, PRR5, GZMA, PTPRC, ZG16, IFITM2, XRN1, PIGR, APOA4, PTPN22, SNX25, CCR9, TSC22D4, YIPF5, JUNB, ACTB, LTB, SPTBN1, PRF1, CLIC3, TC2N, CCND3, NCF1, CD2, SORL1, NCOA7, CXCL8, SKIL, PARP14, ADAMTS6, IFI44L, FURIN, ZAP70, EGR1, PDLIM2, EIF4A2, CREBRF, GZMK, BACH1, OXNAD1, DDIT4, DOK2, SLC5A3, CD69, PIM2, LAT, SPRY1, CCL4, HSPA6, NIPBL, SRGN, IL22, LPAR6, DSE, SH3PXD2A, CSF1, DDX17, VSIR, LCP2, TMC8, IL7R, CSNK1G2, SYNE2, ID3, JUN, CLEC2D, ARHGEF7, XCL2, ID2, DUSP6, DEFA6, TNFSF13B, APOC3, GADD45B, DNAJB1, KLRF2, MIS18BP1, CXCR4, CCL5, PLCB1, TAGAP, KMT2A, LMNA, SPEN, PTGER4, HCST, IL17RE, CEMIP2, CA10, IL32, ATP8A1, IL23R, SELENOP, EPB41, MATK, LPIN2, AOAH, RUNX3, FOS, SLC2A3, TNF, B3GALT2, NCOR2, PTGER2, SESN1, H2BC21, HERC1, NCKAP1, SPTAN1, SMG6, PHACTR2, RBP2, PTPN7, GPR82, RORA, VSTM4, HNRNPL, NKG7, ARHGAP4, IL12RB1, CD160, HSPA1A, SLC4A10, ERN1, FOSB, DEFA5, TMSB10, CCR6, TPM2, SMCHD1, EVI2B, KLRC3, CD164, SUMO4, TRA2B, AGO2, TRAF3IP3, ZFP36L1, CCL4L2, PERP, MCF2L2, SIRAL2, CD40LG, SPAG9, GBP5, VPS13C, TSC22D3, GOLGB1, LAIR1, MIF, SAMD9, PTPN6, PPP1R18, GYG1, PCNX4, NCF4, SOX4, AFF3, IFI44, TNFRSF25, ARRDC2, APOA1, IL2RG, ABCB1, LPCAT2, GZMM, TFF3, RHOC, HSPA1B, PHGR1, RGS2, DDHD1, HSPB1, BCL2L11, LGALS8, CD27, CEBPD, TIPARP, NPTX1, HMOX1, RNF168, RGS1, SLC3A2, ARHGAP21, SOS1, PHF3, TTN, PPP1R15A, CXCR6, ACAP1, ANK3, SMURF2, IL2, IFI6, MAP3K2, NR4A1, ITGB2, FYB1, CST7, RNF144A, NFKBIA, TBC1D10C, DUSP4, NFKBIZ, AHI1, IFITM3, CXCR3, SIK3, ARAP2, IL4I1, GTF2I, CTSH, IL17A, MBNL2, ANKRD11, HSP90B1, RIF1, FCMR, DDI2, CXCL14, JAML, CCDC85B, PRDM1, DPP4, HOPX, N4BP2L2, CD74, SETX, CERK, TXNIP, ABI3, BTG1, LRRC2, DENND2D, TUT4, ALOX5AP, GPR34, UCP2, MDK, SYTL1, TMEM107, RGS14, MCL1, TANC2, CCL20, PTMS, RBM33, H2AC6, TNRC6B, ZNF292, SUPT3H, ARPC4, CD52, CASP1, S100A4, PDE3B, IFITM1, MGAT5, ZBTB16, CCSER2, KLRG1, SCML4, POLD4, INPP4B, RCBTB2, SAMHD1, PTCH2, DENND1C, FLT3LG, IER2, KAT6A

Column: NIHMS2017679-supplement-12.xlsx-Sheet1-Unnamed_1
Genes (196): ACAP1, TLE5, FYN, LPXN, AKNA, PTMA, PPP1R18, S100A4, DOCK8, PSMB8, RASGRP1, LCK, PTPRC, EEF1B2, HCST, EVI2B, LEPROTL1, GIMAP1, WIPF1, CCL5, LAT, FXYD5, CIB1, GBP2, RCAN3, EPB41, PPP2R5C, PFDN5, RUNX3, ZC3HAV1, MCUB, GZMM, CALM1, PDE3B, PRKCH, TRAF3IP3, HLA-F, ARHGAP45, SPOCK2, GIMAP4, RAC2, GYPC, GLIPR1, ATM, EIF1, SKAP1, NKG7, CD37, S1PR4, IL2RG, LCP1, DDX5, TRAT1, RACK1, TBC1D10C, PSMB9, HCLS1, GIMAP7, LIMD2, ETS1, EEF1A1, GTF3A, FMNL1, GRAP2, JAML, PAXX, PFN1, IKZF1, ARHGAP30, OCIAD2, CXCR4, APRT, DENND2D, SRGN, TMIGD2, RIPOR2, ALOX5AP, CD7, PTPN22, KLF6, ARPC3, CD3D, CDC42SE2, GMFG, RHOH, OAZ1, RORA, SEPTIN1, ICAM3, TPT1, CD3E, FAM107B, CD247, RGS1, EVL, ARL4C, RASSF5, ITM2A, CD44, FYB1, PTPN7, LSP1, ARHGDIB, TNFAIP3, CLEC2D, MBNL1, COX4I1, STK17A, RGS10, ZFP36L2, STK4, PLAAT4, CD96, TOMM7, ANKRD12, RASAL3, SEPTIN6, COTL1, SH3BGRL3, PIK3IP1, GPSM3, VAMP8, IL32, CD48, STK17B, CLEC2B, CD8A, TMEM123, ABRACL, CD3G, CYLD, ARL6IP5, RGCC, HLA-E, NACA, IDS, EVI2A, MYL12A, CYTIP, SAMSN1, CD27, HLA-A, HINT1, LTB, SLFN5, LRRFIP1, IKZF3, TCF7, PDCD4, FAU, ISG15, PABPC1, MSN, HLA-C, EEF1D, CORO1A, CD53, ARHGEF1, TNFRSF25, ISG20, IL7R, APBB1IP, FNBP1, TPM3, CD6, NCOR2, AAK1, ARPC1B, CD69, CKLF, LAPTM5, LCP2, RNF213, BTG1, BCL11B, IL16, SPN, CD2, CCR7, CAMK4, GPR171, ATP5F1E, JAK1, ARPC2, ANKRD44, SARAF, TSC22D3, ANXA1, KLRB1, B2M, CD52, UBA52, TMA7, CYBA, NOP53, HLA-B

Column: NIHMS2017679-supplement-12.xlsx-Sheet1-Unnamed_7
Genes (196): IL7R, FMNL1, PTPN22, TIPARP, ANP32A, KIT, PPP1R18, CD7, SH3BGRL3, SEPTIN6, ELF1, FXYD5, AAK1, CKLF, PREX1, WAS, G3BP2, KLRB1, HLA-A, CORO1A, CD3D, CLIC1, IL23R, LST1, CD69, IKZF3, MSN, TMIGD2, RAP1B, LAYN, EVL, ENTPD1, ARHGAP9, CD96, CALM1, HLA-C, TMEM167A, SASH3, EZR, ETS1, ABRACL, PRKCH, GPR65, MBP, SH2D2A, SRGN, HCLS1, RCSD1, PDCD4, MIS18BP1, PSME1, SEPTIN1, ACTR3, PRR5, COTL1, CYTIP, PDE4D, CD37, LIMD2, ITGB7, MYO1F, RGS1, TNFRSF25, ARHGDIB, RNF213, IL32, SLC16A3, BZW1, VAMP8, TPM3, MPG, CXCR4, LCP2, CD3E, ALOX5AP, GPR171, PBXIP1, STK4, JAML, ERN1, CLEC2B, PLAAT4, TAGLN2, SPOCK2, PRRC2C, AQP3, FCER1G, GPSM3, FYN, ID2, LCP1, DEK, HLA-E, PAK2, RAB8B, FAM107B, DRAP1, PDE3B, NKG7, S100A4, TCF7, CD52, TBC1D10C, JAK1, STK17B, IKZF1, CD44, PTPRC, CREM, LCK, RHOF, TMEM123, TNFRSF18, HLA-B, LTB, BTG1, PLEKHF1, PFN1, UCP2, ARPC1B, GNAI2, KRT86, ARPC3, TRAF3IP3, ZBTB16, IL2RG, SH3KBP1, FURIN, ASB2, GLIPR1, TNFAIP3, LSP1, GMFG, NCR3, WIPF1, B2M, BIN2, TNFSF13B, APRT, CDC42SE2, PPP2R5C, CIB1, HELZ, LPXN, ARL6IP5, APBB1IP, NCOR2, ACTR2, OSTF1, GYG1, PIK3IP1, NFKBIA, CYBA, ACAP1, MGAT4A, ARHGAP30, RORC, CELF2, LDLRAD4, SELENOT, SLFN5, CD247, YWHAH, RUNX3, CD53, TXK, CAMK4, TMEM156, ENO1, IKZF2, ARPC2, SAMSN1, GYPC, SMAP1, CA2, MBNL1, IL4I1, ANP32E, PTPN7, INPP4A, RASSF5, CD2, TGFB1, PGK1, FNBP1, TMEM50A, NCOA7, RORA, MYL12A, LAPTM5, RAC2, SLA, CMTM6, SPN, RASAL3, STK17A

Column: NIHMS2017679-supplement-12.xlsx-Sheet1-Unnamed_13
Genes (195): SASH3, RAC2, APOBEC3G, NKG7, LIMD2, IL2RG, ARHGAP9, ABI3, CCDC69, CD37, GZMK, LCK, GMFG, CD247, GIMAP7, SH2D1A, ADGRE5, HLA-C, GYPC, DOCK8, CBLB, TBC1D10C, STK17A, GIMAP1, MSN, CD69, SKAP1, TNFRSF18, SLA, TNFAIP3, GLIPR1, ADGRG3, B2M, MAPK1, PRKCH, DDX5, HLA-B, STAT4, ARHGAP30, GNLY, ACAP1, XCL2, GZMB, ARPC3, APBB1IP, CCL5, CLEC2B, ITM2A, MYL12A, RNF213, CYTIP, VAMP8, AKNA, SH2D1B, HLA-E, CELF2, PLAAT4, AOAH, SLC38A1, SAMD3, SYTL3, EOMES, CCL3, IL16, CLDND1, CD38, PRF1, PTPN7, PYHIN1, SAMSN1, ARHGEF1, ALOX5AP, PAXX, CLIC1, CD44, LNPEP, CCL4, RCSD1, IFI16, UBA52, IKZF1, KIR2DL4, TMIGD2, SH3BGRL3, KLRF1, CORO1A, ITGAE, PTPRC, TYROBP, ARPC2, SLFN5, CALM1, FASLG, FCER1G, IFITM2, ABCB1, FYB1, RGS1, TXK, CRIP1, CLIC3, HLA-A, SRGN, MATK, ARPC1B, LDLRAD4, PLAC8, CFLAR, FYN, GZMM, HCLS1, CDC42SE1, TGFB1, SEPTIN6, CD48, CD53, GIMAP4, STK4, TPM3, BTG1, LAPTM5, MBP, HCST, ITGA1, GIMAP6, PTPN22, LCP2, MBNL1, CD7, EVL, KLRC1, BIN2, YPEL3, LCP1, IL2RB, CYRIB, DUSP2, CYBA, RASAL3, EVI2B, PDCD4, MYO1F, LSP1, COTL1, PPP1R18, KLRB1, CDC42SE2, KLRD1, IRF1, OSTF1, PSMB9, FMNL1, XCL1, SLA2, CST7, CD96, JAK1, SPN, OAZ1, PSME1, ETS1, GPSM3, RAB27A, IFITM1, RUNX3, PIK3R1, ARHGDIB, ARAP2, CD3D, CXCR4, EIF3G, CD3E, MPG, PFN1, TPT1, HOPX, CMC1, PITPNC1, GZMA, CHST12, RASSF5, RORA, STK17B, PIP4K2A, IQGAP1, CD8A, TRAF3IP3, IKZF3, WIPF1, CTSW, ABHD17A, DRAP1, INPP5D, CKLF, SH2D2A

Column: NIHMS2017679-supplement-12.xlsx-Sheet1-Unnamed_19
Genes (193): HLA-DRB1, BANK1, PABPC1, NIBAN3, ALOX5AP, HMGA1, TLR10, BCL11A, PLEKHF2, NPM1, CD79A, HLA-DMA, PFN1, RGS13, SP110, LTB, RGS1, SERF2, ANAPC16, MEF2C, LPXN, CD19, SPIB, PTMA, HLA-DPB1, CORO1A, RASGRP2, HMGB1, TNFRSF13C, PTPN6, ATP5F1E, CYB561A3, SPI1, IKZF1, COMMD6, UCP2, CD40, LAT2, POU2F2, TOMM7, EEF2, BIRC3, CLEC2D, BASP1, HLA-B, ISG20, GTF3A, BTF3, ARPC1B, B2M, EIF1, RHOH, CD72, FXYD5, RUBCNL, RACK1, LSP1, FAM107B, HLA-DQA1, EIF3E, IRAG2, LY86, ATP5MG, OAZ1, CD44, DDX5, SWAP70, RCSD1, HCLS1, TMEM243, JCHAIN, BCAS4, HLA-E, STK4, CD79B, PHACTR1, HLA-DRB5, NAP1L1, EEF1A1, CD69, CD37, HLA-DPA1, CFL1, HNRNPA1, TBC1D10C, BLNK, PRKCB, HLA-A, NEIL1, UQCRB, CTSS, HERPUD1, COX4I1, STK17A, EVI2B, TMSB10, MS4A1, FCMR, ARHGAP24, CD74, TPT1, CXCR4, ACTR3, CD53, EZR, VPREB3, PSMB8, BLK, POU2AF1, PAX5, ACTB, RGS19, IL16, SERP1, CD52, VAMP8, EEF1D, HLA-DQB1, PSMB9, RIPOR2, CHCHD10, CD38, NCF1, CD27, SLC25A5, LCP1, DCK, SP140, NOP53, CYTIP, LYL1, SH3BGRL3, IKZF3, EEF1B2, LAPTM5, STX7, ACAP1, FNBP1, PTPRC, SP100, H3-3A, PARP1, HINT1, BTK, PFDN5, LYN, ERP29, ORAI2, GPSM3, HLA-DRA, REL, ARHGDIB, PPIA, SEPTIN6, CYRIB, TNFAIP8, APBB1IP, CD48, YBX1, TMA7, LIMD2, UXT, CYBA, COX7C, SMIM14, INPP5D, ICAM3, UBA52, HLA-DMB, FCRLA, CSK, TCL1A, CCNI, PMAIP1, HLA-C, RAC2, IRF8, SIT1, COTL1, CD22, ARPC2, HMGN1, P2RX5, FAU, ARPC3, BTG1, HVCN1, CD83, NACA, GMFG, MZB1, SLC25A6, STK17B

Column: NIHMS2017679-supplement-12.xlsx-Sheet1-Unnamed_25
Genes (187): RABAC1, UBA52, IRF4, CYBA, RAC2, JSRP1, POU2AF1, SEL1L, CITED2, SDC1, FKBP11, JUN, EAF2, NFKBIA, ISCU, SEC62, ICAM3, UBE2J1, IGLL5, UBC, DNAJC1, CCR10, IFNAR2, TMED2, TRIB1, NUCB2, TAPBP, SEC14L1, SSR2, MTDH, TENT5C, PIM2, TMED10, SEL1L3, CHCHD10, SPATS2, EIF1, TXNDC5, SSR3, ITM2C, SPCS2, TMEM59, B2M, NCF1, JTB, CCDC69, XBP1, ATP5MG, SERP1, RPN1, CSDE1, HLA-E, TMEM243, FCRL5, JCHAIN, TMED9, HINT1, SLC25A6, TNFRSF13B, ALG5, PPIB, SDF2L1, ICAM2, OAZ1, BIRC3, CREB3L2, CD79B, ZFP36L2, SEC61B, EVI2B, LY96, GMPPB, ERP29, EEF1A1, TRAM1, FBXW7, DDX5, RGS1, GTF3A, EEF1D, CLPTM1L, SPCS3, A1BG, TIFA, CIRBP, DPP7, SUB1, TSC22D3, SARAF, CPNE5, LSP1, RRBP1, CD48, CUTA, HLA-C, TPD52, CD38, FOSB, TXNDC15, SERF2, GYPC, ZBTB38, PDIA6, SEC61G, MYDGF, HLA-B, PTMA, EEF1B2, ORAI2, LMAN2, GNG7, PABPC4, HSH2D, CFLAR, KLHL6, ERLEC1, UFM1, CCPG1, SPAG4, PNOC, PDIA4, CD74, VOPP1, ISG20, CHPF, CDK2AP2, SLAMF7, ELL2, PRDX4, KDELR2, DNAJB9, TPST2, UAP1, SEC11C, PDK1, RASGRP3, DERL3, EEF2, CD79A, PRDM1, OST4, CRELD2, ARSA, KLF13, MANF, HDLBP, SELENOM, WNT10A, MZB1, ZBP1, ATF4, TMEM258, ZNF706, TXNDC11, DEFA5, SRGN, PLP2, TNFRSF17, MCL1, SELENOT, TPT1, SELENOK, HERPUD1, HSP90B1, SRM, REEP5, DNAJC3, FTL, CHST12, TNFRSF18, HM13, MEI1, PLPP5, SPCS1, CD27, RNASET2, FAU, SSR4, RACK1, SELENOS, FKBP2, KRTCAP2, IL2RG, ANKRD28, MEF2C, BTG2, CYTIP

Column: NIHMS2017679-supplement-12.xlsx-Sheet1-Unnamed_31
Genes (199): TBXAS1, CXCL16, SLC40A1, HLA-A, GRB2, IRF8, BID, TPP1, LCP2, PFN1, MPEG1, CSF1R, HLA-DQA1, HLA-B, ATP6V0B, NCF4, CXCL8, ARPC3, CTSD, CD48, VSIR, FCER1G, C3AR1, ARHGDIB, ARPC1B, LYZ, RGS19, SAMSN1, CTSH, MOB1A, CD209, GLIPR1, RGS10, CD36, ARRB2, CCDC88A, CPVL, ADAP2, IFI30, MYO9B, CD14, CORO1A, C1QA, LILRB2, MCL1, FGD2, GPR183, EVI2B, C1QB, BCL2A1, CYBB, ARPC2, ITM2B, NFKBIA, LST1, ANXA1, FTH1, RAC1, DNASE1L3, EBI3, LY86, LPAR6, AP2S1, UCP2, IL10RA, PYCARD, MYO1F, MARCHF1, ITGB2, HCST, HLA-DPA1, CD74, CTSB, FGL2, MS4A4A, GPR34, TNFRSF1B, CTSC, CFP, ARL4C, HLA-E, HLA-DRB1, DUSP1, LY96, CALHM6, SAT1, NINJ1, PSAP, PLEK, EFHD2, PLD4, SAMHD1, ATP6V1B2, PTPRE, GRN, CD53, RNF130, DOK2, RNASET2, RGS1, GPSM3, DUSP6, B2M, SPI1, CEBPD, CLEC10A, GLUL, LGMN, CREG1, CST3, LAPTM5, M6PR, FYB1, GMFG, STAB1, CD68, THEMIS2, IQGAP1, MFSD1, CTSS, FCGRT, OAZ1, PTPN6, CD300A, HLA-DQA2, HLA-DRB5, TGFBI, PTPRC, ATP6V1F, NCF1, VAMP8, RAB31, SYNGR2, RB1, NCKAP1L, PPP1R18, CLEC7A, NPC2, HCLS1, FTL, MS4A6A, LYN, TYMP, RHOG, OSTF1, C1QC, GNAI2, WAS, RNASE6, COTL1, FNBP1, CCL3, FOLR2, LAIR1, TYROBP, NAIP, CEBPB, DAB2, HLA-DPB1, ACTR2, AOAH, MGAT1, CSF2RA, HLA-C, ZEB2, MRC1, IER5, ASAH1, REL, DPP7, CD4, AIF1, CAPZB, HLA-DRA, LSP1, CYBA, IFNGR1, JAML, LCP1, MS4A7, HLA-DQB1, HLA-DMA, CD86, MAFB, S100A11, SRGN, AHR, KLF6, ARPC5, LILRB5, CTSZ, HCK, HLA-DMB, P2RY13, BRI3, CYRIB, HMOX1, ABCA1, IGSF6

Column: NIHMS2017679-supplement-12.xlsx-Sheet1-Unnamed_37
Genes (199): COL4A1, MARCKSL1, TSPAN14, SOX18, CCND1, COL15A1, NPDC1, LIMCH1, ESAM, GASK1B, ELK3, CD200, APLNR, CALCRL, ANXA1, IFITM2, S1PR1, PLVAP, VWF, LRRC32, PPFIBP1, QKI, CTHRC1, NOTCH4, EPAS1, BCL6B, ID3, SH3BP5, STOM, CD36, TJP1, CD59, ADAM15, NFIB, RGCC, MYH9, GJA1, HYAL2, PTPRB, NRN1, IGFBP4, TUBB6, EGFL7, IPO11, ANXA2, ARHGAP29, IL3RA, CAV1, CD34, ADAMTS9, DOCK6, CDC37, CLIC4, GIMAP7, DOCK9, TCF4, MYL12A, HLA-E, TGFB1, FKBP1A, SPTBN1, SASH1, GSN, TGFBR2, TM4SF1, RAMP2, TIE1, WWTR1, KANK3, RDX, CD93, CCDC85B, HHEX, CAVIN2, PRSS23, ACVRL1, EMP1, LIFR, PTPRM, TEK, DYSF, TCIM, HDAC7, RHOB, CAV2, IGFBP7, ECSCR, MTUS1, SNRK, UACA, ITGA6, COL4A2, MADCAM1, PPM1F, EFNB2, S100A16, CAVIN1, FLI1, MAP3K11, PLXND1, EHD4, ICAM2, CLEC14A, TIMP3, TINAGL1, CLEC3B, EMCN, LYVE1, ECE1, UTRN, SHE, TPM3, IL6ST, RHOC, ENG, BCAM, JAM2, LMO2, TSPAN7, SDCBP, RHOJ, PRKCH, GIMAP4, NRP1, TM4SF18, NHERF2, MGST2, GARRE1, IL32, FABP5, RAI14, ADCY4, PRXL2A, AFAP1L1, SOX7, CYYR1, PLK2, PEA15, VAMP5, APP, HSPG2, A2M, COL18A1, TAGLN2, KDR, CRIP2, GNAI2, MMRN2, TSPO, ARHGEF15, PECAM1, TIMP1, KLF2, MSN, PODXL, EFNA1, RAPGEF5, FLT1, ROBO4, TMEM88, CLDN5, GNG11, DPYSL3, SEC14L1, DEPP1, PCDH12, IL33, MEF2C, VAT1, FSCN1, IFITM3, CDH5, ITGA5, SMAGP, SELENOW, SCARF1, CD320, TACC1, MYCT1, RASIP1, ADGRF5, NRP2, JCAD, PARVB, TMEM255B, ETS1, RASGRP3, ERG, RNASE1, RBP5, NEDD9, ID1, FXYD5, PIM3, LDB2, IGFBP3, ADGRL4, DUSP6, PRCP

Column: NIHMS2017679-supplement-12.xlsx-Sheet1-Unnamed_43
Genes (200): MAL2, FABP1, GCNT1, TMC4, ATP5IF1, CISD1, GATA6, DSG2, KRT19, HSD17B11, RAMP1, ATP1A1, EPHX2, S100A16, GPR160, ASS1, ESPN, HPGD, SERPINB1, TSPAN13, MT1E, PHGR1, PRAP1, CDX2, CLDN15, MTTP, SLC39A14, CHCHD10, SI, LGALS4, MT1F, ACSL5, MALL, CDH1, SAT1, PRR15L, CBLC, EPCAM, APOA1, LMO7, KLF5, EFNA1, MGST1, PRR13, MYH14, COMTD1, TM4SF5, ALDOB, MAPK13, PRSS8, PKP3, ACTN4, AGPAT2, DGAT1, CDH17, RAB25, HDHD3, MST1, GOLT1A, ANXA2, CLU, TMEM141, TTR, SLC37A4, CES2, APOA4, FBP1, TDP2, CDHR5, PTPRF, CLDN3, MT1H, HNF4G, LAD1, HNF4A, AP1M2, TFF3, PLLP, HSD17B2, SPINT2, CISD3, CDX1, KRTCAP3, DDC, DPEP1, AGR3, RAB11FIP1, ACE2, SCT, KRT18, APOB, SLC44A4, CDHR2, MGST2, CPS1, SMIM24, DNASE1, AADAC, MPST, RBM47, OCLN, TSPAN8, TXN, VIL1, SLC39A5, ANPEP, SUCLG1, SPINK1, ERBB3, LSR, REEP6, DHRS11, CYP3A5, DNPH1, CYSTM1, CYB5A, ST14, MARVELD3, ANXA13, GIPC2, GLS, NHERF1, AIG1, DPP4, BAIAP2L2, GSTA1, ETFB, EZR, PRSS3, TMEM45B, TMEM92, SLC25A5, CRYL1, LGALS3, GCHFR, MT1X, HEBP1, CLDN4, ADH1C, TPD52, LGALS2, CLRN3, COX5B, CLDN7, PTGR1, URAD, VAMP8, MUC3A, CXADR, DSP, KHK, USH1C, HPN, FABP2, AMN, S100A10, ANXA4, MT2A, KRT8, SLC39A4, STARD10, NDRG1, HOOK2, SPINT1, EPS8L3, TMEM176A, SERPINA1, RBP2, AFP, PERP, FTL, DSC2, ELF3, MUC13, PPP1R16A, PCK2, EPS8L2, CCL25, FXYD3, SMIM22, MEP1A, A1CF, MAOA, OAT, MT1G, S100A14, S100A6, AOC1, MISP, PBLD, CYP2W1, SERINC2, ATP1B1, CHP2, MPC2, AGR2, CST3, CD68, GALE, MYO1A

Column: NIHMS2017679-supplement-12.xlsx-Sheet1-Unnamed_49
Genes (197): H1-0, TCF4, PTN, SUMO2, TMSB15A, PFN2, SSR2, FHL1, COL1A2, PMP22, MFAP4, SPON2, FLNA, ACTA2, ACTN1, CD248, FERMT2, BMP4, SNAI2, HNRNPA1, ACTG2, LGALS1, PBX1, ANXA6, FRZB, CXCL14, TGFB1I1, COL3A1, FBLN1, NKX2-3, TCEAL9, SELENOM, NREP, MDK, CCN1, ITGB1, MARCKS, PTMS, SYNPO2, COL6A2, EHD2, HSPB1, CLEC11A, SGCE, SDC2, PXDN, NHERF2, SERPINH1, COL5A1, C1QTNF3, SEPTIN11, COL5A2, MYL9, TCF21, IFITM3, FXYD6, COL4A2, SERPING1, VCAN, TCEAL7, MAGED2, MORF4L1, EMILIN1, NUCKS1, LOXL2, MDFI, NID1, COL1A1, CD99, HNRNPDL, SOX4, DSTN, CBX1, TMEM98, RBPMS, MEIS2, CCN2, TIMP1, IGFBP7, TPM2, RHOBTB3, YWHAQ, MMP2, TAGLN, ZNF503, FOXF1, LUM, IFITM2, TPM4, SPARC, PCDH18, EID1, NFIA, LITAF, TUBB, DCN, TTC3, RBP1, MAB21L2, RTL8C, LAMA4, MMP23B, RCN2, SHISA3, TSC22D1, PDE1A, ZFP36L1, KANK2, C1S, FNDC1, OLFML3, MEST, HOXB2, VIM, PDGFRA, FBN2, PCOLCE, NME4, PHF14, ELN, H3-3B, ITM2C, CRTAP, TPM1, COL4A1, NFIB, FBN1, RCN1, FKBP10, PLAT, FAM110B, PLD3, PDLIM7, COXFA4, S100A13, SPARCL1, FIBIN, ZEB2, ANXA5, CCDC80, CNN3, APP, RAB13, NPM1, TUBA1A, EFEMP2, HMGN2, EPB41L2, FKBP7, ZNF428, UBE2E3, NEXN, COL14A1, THY1, LTBP4, LRRC17, PDGFRB, SH3BGRL, ISLR, COL6A3, CDH11, CIRBP, COL6A1, CLMP, BEX3, RGS10, MYLK, BST2, IGFBP4, GPC3, TGFBI, FN1, STMN1, AKAP12, HSPB6, OGN, CXCL12, MFAP2, EMP3, FSTL1, RARRES2, NUPR1, PLEKHH2, SEPTIN7, NAP1L1, TSHZ2, RUNX1T1, IGFBP5, NDN, CALD1, FXYD1, LAPTM4A, CALU, TMEM45A, GPC6, RAB34, CNN2

Column: NIHMS2017679-supplement-12.xlsx-Sheet1-Unnamed_55
Genes (199): PRPH, TTYH1, ELAVL4, MACROH2A2, MARCKSL1, MAD2L2, NPDC1, DLL3, HOXB4, DTD1, VIM, CBX1, DUSP4, SYT11, PSMB5, SCG5, PRDX2, HOXA5, GPM6B, FSCN1, AP1S2, TUBA1B, CFAP20, IGFBP2, GAP43, TMSB15A, TLCD3B, DKK3, PAFAH1B3, MAP1B, TIMP3, YWHAE, DLX1, COL18A1, NCAM1, GABARAPL2, NREP, CRMP1, PFDN4, CCT3, EDNRB, OLFM1, CBX5, CDH2, SCCPDH, METRN, BEX4, PTMS, HNRNPDL, NRXN1, SLC15A3, TCF4, EID1, HAND2, CMTM5, CHL1, HNRNPA0, MAPRE2, MYL6B, PLS3, KIF1B, SYT1, FXYD1, PTPRZ1, OLFM2, CHRNA3, CDH19, CIRBP, PUF60, S100B, RBP1, MDK, RPAIN, HSBP1, SEC11C, DLG2, NGFR, CD200, SOX2, STMN4, GNG3, MAP4K4, SHD, GDAP1L1, ID4, H1-0, NME1, CADM4, ZNF428, NEFM, HOXB2, ELAVL3, HSP90AB1, LGI4, PCP4, TAGLN3, SCG3, RBFOX2, H2AZ1, YWHAQ, BEX1, RBMS3, DPYSL3, NKAIN3, APP, BEX2, KCNQ2, CRABP1, APLP1, PODXL2, GDI1, ZNF536, UCHL1, CNP, MOXD1, SCN9A, MAB21L1, PLP1, DDAH2, PNMA1, DLX2, MPZ, GAS7, CLASP2, PCBP4, STMN1, MCRIP1, NNAT, BCHE, PFN2, BEX3, NELL2, BUB3, ADGRB3, TUBA1A, CD9, LDHB, HDAC2, TLX2, CRIP2, GFRA1, CHD7, PTOV1, TUBB2B, SOX10, SLC35F1, L1CAM, ASCL1, CADM1, KIF21A, MAPK10, TCEAL7, TUBB, JPT1, PCSK1N, MARCKS, EMP2, CNN3, PHOX2B, STMN3, H2AC25, PCDH17, SOX4, KIF1A, CALM2, RTN3, FADS1, DCX, TUBB3, CUEDC2, DST, GNG2, CKB, NKAIN4, RCN2, ANK2, TUBB2A, CENPV, SNX7, ATP6V0E2, KIF5C, SOX11, MLLT11, PAQR6, CDH6, GAL, POLR2F, CD24, LAMP5, FXYD6, TBX2, TBCB, HOXB5, TBX3, STMN2, ERBB3, CXXC5, ILF2, PSIP1

Column: NIHMS2017679-supplement-12.xlsx-Sheet1-Unnamed_61
Genes (200): ATP5MF, GMPR, COX7B, HBA2, SLC25A39, NACA, HBG2, RILP, TLCD4, HMBS, ACP1, CD36, CDC34, TOP1, SLC25A37, DPM2, RGS10, PHOSPHO1, GYPE, GABARAPL2, TMOD1, UBL5, ACTB, CR1L, NFE2, RHD, GYPA, HBB, EIF1B, FTL, CISD2, MPP1, ZMAT2, KRT1, REXO2, BSG, YBX1, HEMGN, MT1H, YPEL3, RFESD, RHAG, LYL1, RUNDC3A, ADIPOR1, UCP2, SIAH2, FTH1, CREG1, HBE1, AHSP, ISCA1, XK, TCP11L2, CNPPD1, TAL1, ICAM4, PRDX1, MT1G, MT2A, CCNI, TRIM58, MARCHF2, FKBP8, FECH, GLUL, STMP1, SKP1, ARL4A, SLC4A1, SOD1, GSTO1, GHITM, USP15, DMTN, ERMAP, GADD45A, SMOX, UBE2B, MYL4, STRADB, CAT, EIF1, OAZ1, UBB, MYL6, ANP32B, GFI1B, NCOA4, HBM, ST6GALNAC4, RGCC, UQCR11, NARF, TANGO2, RAD23A, TESC, OSBP2, BTF3, ANKRD9, EPB41, UBA52, KEL, HK1, R3HDM4, ALAS2, POLR1D, PIM1, H3-3A, BNIP3L, NPL, RHCE, ANK1, SMIM5, CHCHD2, SELENBP1, SLC39A8, UBE2V1, ATP6V0C, TMEM14B, PDCD10, PITHD1, PRDX2, UBAC1, HBG1, GYPB, PSMF1, MIMS2, HBZ, BPGM, SMIM1, TMCC2, DCAF12, CDKN2D, SPTA1, EEF1A1, HBQ1, EMC3, KLF1, MAP2K3, UROD, AP2S1, DYNLL1, MARCHF3, HBA1, PCGF5, TENT5C, BLVRB, SERF2, CPOX, SEC62, TUBB2A, YBX3, TALDO1, FAU, FAXDC2, MAP1LC3B, TRAK2, BCL2L1, UBE2H, CMAS, PA2G4, SNX3, EIF2AK1, RNF10, VCF1, GLRX5, NAPA, ELOB, FIS1, ACKR1, OST4, CCNDBP1, TPT1, TXN, COX6B1, TSPAN32, RBX1, HAGH, CTSE, FGFR1OP2, NUDT4, TSPAN5, PRDX6, EPB42, WBP2, TERF2IP, GATA1, RIOK3, GYPC, ATP5F1E, MXI1, RBM38, FBXO7, GUK1, SLC2A1, GSPT1, SNCA, MKRN1, CHPT1

Column: NIHMS2017679-supplement-16.xlsx-gene_sets-Table_S4_Gene_set_lists_related_to_Figure_1_Figure_3_and_Figure_4
Genes (193): EZH2, XPO1, CTCF, SUV39H1, PRMT5, RAD23B, PLK1, HIRA, PAFAH1B1, PRP4K, CDKN2C, NASP, TENT4A, GSPT1, TACC3, WRN, ORC6, RASAL2, E2F1, UCK2, JPT1, CCNB2, CDC27, RBM14, MYC, E2F4, HNRNPD, BUB3, HMGA1, NDC80, EFNA5, BARD1, KPNA2, DDX39A, PTTG1, YTHDC1, RAD54L, PRIM2, BRCA2, CDC20, BIRC5, DTYMK, CUL1, SLC7A1, HIF1A, CDC25B, PURA, SMAD3, CDC25A, KIF2C, PDS5B, KNL1, LBR, SYNCRIP, SFPQ, SMC4, CUL4A, TRA2B, KIF23, CBX1, KMT5A, SRSF1, CCNF, DKC1, ILF3, DMD, KIF22, CDKN3, NOTCH2, HMGN2, MKI67, KIF15, CENPE, MT2A, MAP3K20, MCM2, RACGAP1, PLK4, CASP8AP2, CHMP1A, GINS2, DR1, MEIS1, HMMR, HUS1, SQLE, NUP50, PML, NUMA1, INCENP, STMN1, KATNA1, NEK2, E2F3, NSD2, MCM3, UBE2C, EGF, RPA2, STIL, FOXN3, TROAP, TNPO2, TLE3, BCL3, ORC5, KIF4A, KPNB1, NOLC1, TRAIP, MCM6, CHEK1, CDC6, EXO1, CCNT1, POLQ, E2F2, SMC1A, TOP2A, RPS6KA5, SRSF10, SMARCC1, CENPF, CDC7, AURKB, KIF5B, CDK4, ODF2, TGFB1, ARID4A, RAD21, ABL1, SAP30, MTF2, SS18, ODC1, CHAF1A, CDK1, TOP1, ATF5, AMD1, MEIS2, SMC2, RBL1, G3BP1, DBF4, SLC12A2, TFDP1, SLC38A1, MYBL2, AURKA, BUB1, POLA2, NUP98, HSPA8, UBE2S, CENPA, NUCLEOLIN, SNRPD1, EWSR1, CDC45, MAPK14, FANCC, TPX2, POLE, UPF1, CDKN1B, CCND1, MNAT1, CKS1B, CCNA2, NUSAP1, CUL5, STAG1, HMGB3, MCM5, HNRNPU, ATRX, SLC7A5, SRSF2, KIF11, PRC1, MARCKS, ESPL1, TTK, HOXC10, LMNB1, MAD2L1, CUL3, CKS2, FBXO5, KIF20B, LIG3

Column: NIHMS2017679-supplement-16.xlsx-gene_sets-Unnamed_1
Genes (57): UNG, FARSA, RRP9, HSPD1, SUPV3L1, WDR74, DDX18, RRP12, MYBBP1A, MPHOSPH10, TCOF1, PES1, NIP7, PRMT3, DUSP2, NOLC1, EXOSC5, PUS1, MCM5, IMP4, TMEM97, FASTKD4, LAS1L, NOP2, RABEPK, GRWD1, PA2G4, MRTO4, PLK4, CBX3, HK2, NOP16, SLC29A2, MCM4, SRM, PPRC1, WDR43, HSPE1, NOC4L, BYSL, TFB2M, SLC19A1, DCTPP1, NPM1, UTP20, CDK4, AIMP2, SORD, PLK1, MYC, RCL1, NDUFAF4, IPO4, MAP3K6, PPAN, GNL3, NOP56

Column: NIHMS2017679-supplement-16.xlsx-gene_sets-Unnamed_3
Genes (198): CLDN9, ALG1, CHST2, VLDLR, GYS2, TPBG, HS2ST1, STC2, SLC16A3, UGP2, ECD, COL5A1, COPB2, MDH2, CYB5A, PPP2CB, PAXIP1, SDC1, ENO2, DSC2, CXCR4, CASP6, B4GALT4, DDIT4, IL13RA1, MIOX, GPC4, PLOD2, PPIA, PYGL, SDC2, FKBP4, GMPPB, PLOD1, TGFA, KIF2A, HSPA5, CLDN3, ISG20, PGAM2, ABCB6, LCT, AKR1A1, LDHA, FBP2, PYGB, SOX9, VCAN, GYS1, MIF, PAM, ALDOB, GAPDHS, PPFIA4, EFNA3, AK3, ALDH9A1, GOT2, IRS2, CACNA1H, PMM2, PKP2, GLCE, B4GALT2, AK4, NASP, CHPF, MET, TXN, MERTK, CLN6, TGFBI, NDUFV3, GALK2, KIF20A, ELF3, GMPPA, IER3, B3GAT3, XYLT2, CHST1, BPNT1, B3GNT3, TKTL1, P4HA1, CENPA, STC1, RRAGD, GNE, CAPN5, GPC1, SOD1, HOMER1, GALE, RPE, IDH1, B3GALT6, NSDHL, LHX9, ARTN, GPR87, EXT1, EGLN3, HK2, DEPDC1, CHST4, LHPP, SAP30, ZNF292, EGFR, ANGPTL4, DPYSL4, PC, TPI1, FUT8, SLC37A4, LDHC, NOL3, PGK1, BIK, ARPP19, HS6ST2, COG2, MDH1, GALK1, NT5E, GUSB, IGFBP3, DLD, PFKP, P4HA2, TALDO1, RBCK1, CD44, B3GAT1, ANKZF1, B4GALT7, SPAG4, GFPT1, CDK1, PSMC4, QSOX1, NANP, ME2, AGL, MXI1, POLR3K, PDK3, GCLC, ME1, STMN1, GAL3ST1, MPI, EXT2, CHST12, HAX1, VEGFA, ALDH7A1, ALDOA, ANG, AURKA, PGM2, MED24, FAM162A, PGAM1, KDELR3, SLC25A13, PHKA2, CTH, TFF3, GOT1, G6PD, SDC3, SDHC, TPST1, PRPS1, AGRN, IDUA, HMMR, PKM, ENO1, PGLS, HDLBP, CHST6, B4GALT1, CITED2, GLRX, ERO1A, ADORA2B, CHPF2, NDST3, SLC25A10, SLC35A3, SRD5A3, GNPDA1, GPC3, DCN, PFKFB1

Column: NIHMS2017679-supplement-16.xlsx-gene_sets-Unnamed_4
Genes (198): DDX39A, CCNE1, NOLC1, SHMT1, MSH2, ATAD2, UBR7, TIMELESS, SNRPB, BIRC5, RAD51C, RFC2, NAA38, USP1, SMC3, KIF4A, BARD1, RBBP7, MCM7, GINS4, RAD1, UBE2T, CDC25A, MCM6, KIF22, DLGAP5, DCTPP1, UNG, NBN, MYBL2, PRIM2, ORC6, NOP56, SMC4, CTPS1, UBE2S, EZH2, KIF2C, PSMC3IP, WDR90, PLK1, DEPDC1, LUC7L3, DCK, AK2, RANBP1, GINS3, PTTG1, MKI67, TIPIN, MRE11, RAD51AP1, CKS1B, TRA2B, LBR, E2F8, CKS2, RFC1, BUB1B, CBX5, HMGA1, CDKN1B, SPC25, MCM5, CENPM, TRIP13, RFC3, DIAPH3, CDK4, TUBB, PSIP1, ING3, BRCA2, CDC20, MYC, POLE4, CDCA8, GINS1, NASP, POP7, SYNCRIP, POLA2, ANP32E, PMS2, NME1, NCAPD2, SSRP1, CDCA3, HUS1, MCM4, PDS5B, PA2G4, PRKDC, WEE1, RAD50, DUT, PHF5A, KPNA2, CDKN2A, IPO7, DCLRE1B, CDC25B, DEK, HMGB2, ORC2, ESPL1, KIF18B, DSCC1, TK1, EED, MXD3, PAN2, SMC6, CTCF, BRCA1, STAG1, MCM2, NAP1L1, TUBG1, STMN1, CIT, CDKN2C, MTHFD2, PAICS, CDK1, TFRC, CENPE, CDKN3, RAN, ILF3, TP53, SRSF1, TCF19, DNMT1, LMNB1, MMS22L, CCP110, SMC1A, ASF1A, NUP153, TOP2A, NUDT21, CHEK1, HELLS, FASTKD4, AURKA, JPT1, TACC3, CCNB2, HMGB3, EIF2S1, RNASEH2A, DONSON, CNOT9, HMMR, LIG1, GSPT1, XRCC6, EXOSC8, PRDX4, SRSF2, PNN, POLD3, CSE1L, MELK, PPM1D, MLH1, ZW10, CHEK2, TMPO, ASF1B, XPO1, RPA1, PLK4, BRMS1L, POLE, SPAG5, LYAR, SUV39H1, RAD21, PRPS1, MCM3, RPA2, CDKN1A, POLD1, HNRNPD, SPC24, NUP107, RPA3, RACGAP1, PPP1R8, AURKB, MAD2L1, NUP205, RRM2, POLD2, SLBP, PCNA

Column: NIHMS2017679-supplement-16.xlsx-gene_sets-Unnamed_5
Genes (200): TNFSF15, IL2RB, HIF1A, CCL7, ITGB8, RAF1, CHST2, ADRM1, KLF6, MMP14, SELE, PTPRE, TNFAIP6, CCL24, FFAR2, EIF2AK2, IRF1, ICAM1, IFNGR2, GCH1, PSEN1, TNFSF9, MEP1A, AHR, PLAUR, FPR1, KCNJ2, GNAI3, APLNR, KCNA3, ATP2A2, TLR1, RNF144B, TLR3, MEFV, MYC, GABBR1, PIK3R5, ACVR2A, NFKBIA, SLC28A2, VIP, CXCL9, P2RX4, KIF1B, NAMPT, CCL2, HAS2, NMI, IL1R1, PTAFR, TLR2, CSF3R, GPR183, ADM, RHOG, C5AR1, CD40, IL10, SLC11A2, PVR, IL12B, CXCR6, CCR7, DCBLD2, SLC4A4, PTGER4, IL15RA, SCARF1, PTGIR, LY6E, CSF1, C3AR1, CD55, CCL17, IL18RAP, SLC7A1, OSMR, PDPN, BDKRB1, LAMP3, CCL22, SELL, CD48, IRAK2, SPHK1, HRH1, IL15, HBEGF, CMKLR1, P2RX7, F3, NFKB1, SEMA4D, PCDH7, RIPK2, RASGRP1, GP1BA, ADGRE1, OSM, SGMS2, CSF3, CD69, TACR3, NMUR1, IL1B, CYBB, IL7R, CD14, IL18R1, ICAM4, ITGB3, ITGA5, LYN, EDN1, SLC7A2, LDLR, OLR1, NDP, SLAMF1, SLC31A2, ICOSLG, CX3CL1, IL10RA, TAPBP, ATP2C1, IL4R, CXCL8, MSR1, IL6, RGS1, ABI1, FZD5, RELA, CD70, RGS16, BST2, CXCL11, MET, SLC1A2, IL1A, CCRL2, IRF7, RTP4, LIF, LTA, LPAR1, CDKN1A, TNFRSF9, ROS1, MXD1, ABCA1, ACVR1B, EMP3, SRI, ADORA2B, PROK2, HPN, GPC3, AXL, TNFRSF1B, STAB1, TACR1, EREG, CLEC5A, TIMP1, CXCL6, GPR132, OPRK1, TPBG, P2RY2, CCL20, IL18, LCK, NPFFR2, SELENOS, SCN1B, EBI3, IFNAR1, BTG2, CALCRL, TNFSF10, IFITM1, SLC31A1, MARCO, INHBA, NOD2, BEST1, SERPINE1, ATP2B1, CCL5, CXCL10, LCP2, KCNMB2, PTGER2, PDE4B, GNA15, AQP9, NLRP3, CD82

Column: NIHMS2017679-supplement-16.xlsx-gene_sets-Unnamed_6
Genes (195): TM7SF3, AK1, FUCA1, BMP2, IRAK1, CDKN2AIP, GLS2, DNTTIP2, IL1A, KRT17, ATF3, SP1, MXD4, RAP2B, F2R, PMM1, DDIT3, PLK3, RALGDS, HSPA4L, TNNI1, SLC19A2, STOM, CGRRF1, FAM162A, SPHK1, IER5, TCN2, CCND3, HEXIM1, RACK1, CDKN2B, IFI30, PRKAB1, ZFP36L1, CDKN1A, RETSAT, ELP1, CDK5R1, ABHD4, WRAP73, EPHA2, ITGB4, ZMAT3, TRAF4, S100A10, SLC7A11, ERCC5, INHBB, TSC22D1, PRMT2, NDRG1, MDM2, SESN1, RPS12, BTG1, CYFIP2, NOL8, ACVR1B, CCND2, FGF13, FBXW7, RAD9A, BTG2, PPP1R15A, BAK1, MAPKAPK3, HRAS, NUDT15, TOB1, ANKRA2, PCNA, PLK2, ABAT, RNF19B, GM2A, EI24, CASP1, TNFSF9, NHLH2, CD82, HINT1, RXRA, CCNG1, MKNK2, BAIAP2, CCNK, SOCS1, CEBPA, HBEGF, SERPINB5, BLCAP, DGKA, KLK8, CSRNP2, PERP, CLCA2, JUN, DDIT4, POLH, EPHX1, ALOX15B, JAG2, TPRKB, EPS8L2, ISCU, TRIB3, RPL36, PDGFA, RPS27L, RB1, KIF13B, FOXO3, ZBTB16, KLF4, STEAP3, CTSD, PROCR, CDH13, S100A4, TRAFD1, XPC, NINJ1, ZNF365, DEF6, POM121, FDXR, SEC61A1, PLXNB2, SLC35D1, CTSF, HDAC3, RCHY1, CDKN2A, SERTAD3, IP6K2, TAP1, RGS16, TGFB1, RAB40C, LIF, WWP1, VDR, NUPR1, SDC1, DDB2, OSGIN1, PITPNC1, DCXR, UPP1, RHBDF2, RRAD, FOS, FAS, RRP8, APP, TGFA, TP63, LDHB, VWA5A, PTPN14, TCHH, CCP110, IER3, ST14, COQ8A, VAMP8, SAT1, DRAM1, BAX, PIDD1, MXD1, APAF1, PTPRE, TXNIP, RPL18, HMOX1, GADD45A, ADA, SFN, SLC3A2, NOTCH1, RAD51C, TP53, TRIAP1, PHLDA3, TAX1BP3, GPX2, TSPYL2, TPD52L1, ABCC5, AEN, TM4SF1, PPM1D, CD81
